Source: Rummagene, which extracts columns of genes from supplementary tables. Genes are given as human symbols even where the study used another organism, and not in the table's order.

Genes (164): PGD, CCT8, ETFA, HNRNPAB, ALDOC, RPL22, LAMP1, RPS12, SERPINH1, NSUN2, PDIA3, ECI1, TUBB, VCP, EEF1D, TXN, CPS1, WDR1, PFN1, LDHA, DEK, GOT2, ERP29, PHGDH, PGAM1, PRKCSH, CAPZB, TUBA4A, RPL27A, PSMD6, EIF2S3, LGALS1, CCT7, YWHAB, LDHB, GSTP1, RPL18, PRDX4, EIF4A1, PCNA, CFL1, RPS25, HNRNPH3, PIN1, ALDOA, CHORDC1, CSRP1, RPS3A, HSP90B1, RPS16, PRPF19, TCP1, TALDO1, TPI1, PARK7, XRCC6, FLNA, DLST, YWHAE, FKBP2, ANXA5, HSPA9, CLIC1, MIF, ANXA2, TKT, APEX1, HSP90AB1, CANX, ALYREF, HNRNPH2, PPIB, HSPA5, AKR1C1, HNRNPK, RAN, YWHAG, PKM, P4HB, CALR, CCT5, SFN, SOD1, SLC3A2, HNRNPL, SNRPD2, GOT1, HPRT1, LMNA, ALDH1B1, ACTN4, RPL13, DDT, PTBP1, TPM4, EIF5, HSPB1, HSPD1, UBE2NL, CAPZA1, PGK1, TUFM, HSD17B10, SRSF7, PPA1, FDPS, RPS2, RUVBL2, PPIA, ANXA3, FASN, RPS5, H2AC20, STRAP, MSN, PRDX5, VIM, CCT6A, CCT3, ATP5F1A, HNRNPU, DSTN, NACA, PRDX2, TUBA1A, RPL3, HSPA1B, AKR1C3, ACTB, PSMD4, NPM1, HSPE1, H1-3, RPLP0, SLC25A5, SRP14, PDIA6, TRIM28, DLD, RPL11, MYH9, MAPRE1, RPL7A, HNRNPA2B1, ENO1, EEF1A1, RPL10A, PPIF, FSCN1, HSPA8, XRCC5, H4C16, ATP5PO, H3-3B, YWHAZ, OXCT1, GAPDH, MDH2, HNRNPD, ANXA1, EEF2, VDAC2, NUCLEOLIN, GPI
Column: SC-009-C8SC00221E-s004.xlsx-Sheet4-Unnamed_2
Caption: Click here for additional data file

Paper: PMC5914431
